Paper: PMC11908335
Source: Rummagene, which extracts columns of genes from supplementary tables. Genes are given as human symbols even where the study used another organism, and not in the table's order.

Column: media-2.xlsx-TableS11-Unnamed_1
Genes (1696): MACF1 USP44 RER1 SAMD12 VWDE C17orf75 IP6K2 ARHGAP24 CIAO3 TOMM34 PDE6G FXYD5 GRHPR CBX8 PPIL1 RPS12 NCF1 MACROH2A1 GLCE MRPL52 FCER1A TPRA1 RABL2B PRR22 JAKMIP1 CTSZ BSG OXLD1 CD300E AFTPH ZNF641 ASGR2 S1PR1 NOL7 TTC23 ATP8A1 IFITM3 TPM2 PARVB IL2RA CTSK MAN2A2 OPTN MVP INO80C ARHGEF5 NMT2 HOXB3 CGAS ERO1A COL5A2 ADAM8 C16orf95 DENND1A RHOC USP36 HBM OGFR ARL6IP5 SFTPB UVRAG ERAP1 MNDA TLDC2 PIGB PRKAB1 CD300A METTL8 CD59 CACNG8 VOPP1 PLEKHJ1 CD226 ZYX AK5 GNAI1 LSM4 TPGS2 ACTR3B CLDN7 FXYD1 EIF2AK4 CHN2 CRIP1 PON1 HIGD2A FREM3 ZNF655 CBR1 TYMP NR1H2 SH3BP5 MGST3 C1QA NBPF3 ABCA7 ITGB2 CRISPLD2 TOR3A ARHGEF10 NDUFAF1 AFAP1 LRRC27 MT2A HSD17B12 KLRC4 TXNL1 RASSF6 CFAP57 PHYH NACC2 ITGAE BTF3 MYO15B ZDHHC21 ATP6V0A1 TCL1A HIPK2 GRB7 ZNF396 SEPTIN2 CRTAM PYCR2 GNB1L IRS1 MYOM1 CARD11 NT5DC2 DHFR BMAL1 TMC4 EIF5A MIS12 CDA C8G ORAI2 MXRA7 PPIL3 CMTM7 PSME1 FAM43A FTCDNL1 FUZ RFX1 STX7 TESC CLIC3 TCL1B ZMAT3 LEO1 PLEKHN1 ZNF593OS PDXDC1 NOSIP IVNS1ABP CARD9 ITPA ME3 GLCCI1 MAP7 CENPS-CORT TICAM2 HSBP1L1 ZXDC EML6 DBNL UMODL1 ANKRD36 MPV17L2 CLHC1 TPD52 B4GALT4 CHCHD10 MT1F TSPAN33 KRT1 KIR3DL1 BAIAP2 LRRN1 GSDMA HBA2 GRAMD1A POLG2 CCDC15 SH2B2 CEACAM4 PRDX5 SIRPB1 TPRG1 RAB11FIP4 LGALS9B TIAM2 KDSR TCIRG1 LIPC LAMTOR4 TPST2 BMP8B SCIMP GOLGA8N CEBPB LRRFIP1 KCNQ2 SLC7A8 FN3KRP C10orf95 SLC2A13 LSS LRCH1 DYNLL2 PDLIM1 BTNL9 DSTN MARCHF2 VSIR IRF3 DPP7 AXIN2 CHMP4A ZNF502 MRC2 TAGLN2 VSTM1 METTL2B CCDC146 JHY RPL10A SKI TNRC6A NBPF1 USP40 TLE4 GOLT1B IL6ST ADAM15 AP5S1 PRSS22 MINDY2 MAP3K6 SLC24A4 SIRAL2 LPIN1 ATP9A AKIRIN1 BIN1 RPS23 QNG1 ZNF780A TMED3 MRPL28 RAB11FIP1 AUH TBC1D31 SLX9 ID3 FBXO25 ZNF600 THOC7 MYO1F GMFG TNFSF12 TIGAR SLC46A1 TAFA1 APRT ZNF823 SLC35F3 LDHC PRPF6 CMTM3 GIPC1 KRTCAP3 LTA4H CD320 HMHB1 DHRS4L2 PGCKA1 WNT7A CELSR1 ORMDL3 MCF2L MANBA PLEKHD1 KCNN4 CD300C ZMIZ1 TNFSF13B SRP14 HSD17B14 CALHM6 PDE4DIP RGCC MYBBP1A ADCY3 CFL2 GPRC5C CPLX1 AK1 FGFR1 HAVCR2 PTPRM CAMK4 GNPTG GYPC CHI3L2 EMID1 MFHAS1 GSDMD SOX4 ATP1B2 SYCE3 GTF3C3 DHRS4 SPSB2 RAB12 RPS7 TNNT1 CLEC11A PRCC SECTM1 CST7 USP10 PRMT2 DDX5 NPRL3 LPCAT1 RTN4 RNF145 SRD5A3 RPL18A ZNF587 PRF1 CBX3 TUB HNRNPU POMZP3 ALG6 CARD19 YBEY CAVIN3 BRSK1 CD9 RNASEH2C GIMAP2 CD47 ADO OLIG1 RRP7A LRRC8A IGLL1 PFN2 LARS2 PRDX2 NAGPA IL15 SELENOM EPC1 ZAP70 CTSL FOXRED2 OPLAH EPS8L2 SHOC2 AKR1C3 SARDH GREM2 PTPN14 DSG2 MRPL4 REX1BD CSTB TKT SAMD3 COMMD3-BMI1 SRSF12 RGS16 NEBL GPATCH11 TMEM179B SSPN UPF3A COX4I1 MYL6B SYNE1 NOMO3 NDUFA12 FASTKD3 UTP3 MSLN PCBP2 SLC28A2 DUSP4 SHISAL2A KIF16B GLIPR2 NAA38 EPS8L1 BST2 CYP4B1 EI24 POU2AF3 MAD2L2 CD96 APOBEC3A SLC67A1 ERLIN2 PPIA RHBDF2 SCAF8 ACSM1 PLCB2 APH1B RETN ALOX12 LINS1 PRSS57 GPM6A GLIPR1L2 THRA TCN2 CAPN11 LACC1 CACNA1A SHISA3 NEK1 FBXO32 GTF2H5 IRF6 NINJ1 IFI27L2 BRWD1 NXPE3 ADRB1 UBE4B TP53I13 GSTM4 REEP4 CDC42EP1 HPS1 NLRP1 PTGR3 LTC4S RASGRP3 ITM2C THOC3 IFT52 NIPA2 CARHSP1 LILRA4 TMEM160 SLC25A24 RAP1GAP2 NCBP1 PCSK7 EEF1D SULT2B1 IQGAP1 PARP10 CDC25B C11orf21 ZBTB38 C1orf105 MRPL41 SRSF10 PFKP CATSPER4 TTC22 UBE2Q2 TNIK CD86 RSPH1 ECRG4 ANXA1 ANGPT2 CTSH RMI2 NOP56 CROCC CLEC2B TMEM14C BBC3 CENPX PNP FAM120B ASCL2 PDK2 LILRA6 RNF144B RXRA RPL27A TRAP1 DAGLB ARHGAP10 B3GAT2 SDK2 NPDC1 KDELR2 PPP1R13B GALNT2 VDAC2 TNFRSF1B C3 RPS6KB2 PNPLA7 ACP5 PGLS HES2 LYRM4 FAM174C RSU1 TAF8 TMEM156 FBLN7 ANKRD13D GPX4 FLYWCH1 CRIP2 KIR2DL3 PTGIR ZNF816 UCKL1 APOLD1 CDK10 S100B PDE7A MNAT1 TMEM176A KIAA0040 LONP2 PGPEP1 CTSS SNRPD2 NME4 GTF2IRD2 PABPC4 PLPBP PLA2G2C B4GALT1 TIMM10 SIGMAR1 MORC3 ZNF846 NPIPA5 CYP2E1 SPATA20 RPIA BCAM GPR137B PTGR2 BLTP2 UTS2 ENPP2 PRSS21 ACCS PYHIN1 TYROBP FXYD7 CA6 MGRN1 EBPL CTTNBP2 ZNF593 INSR CYP4V2 RNF227 LRIG1 LCN2 PHGDH MT3 ZNF518B PRKCB B4GALT5 PLGRKT RPL3 EFHB SFI1 ZNF616 PLSCR3 RDH13 FUT7 CITED2 COPS9 PRX METTL9 MBP STX8 CRYL1 TENM4 MLKL TCTN2 IL7R PLPP2 CD3G IDI1 ACRBP KLHDC7B ICAM4 BLOC1S4 DDI2 TIGIT TSPAN32 HBA1 LATS2 AASS HSP90B1 OSBPL1A RSPO4 COLEC11 SMIM20 ATF5 AMY2B MT1X CAGE1 TTC21A BAIAP3 FDFT1 CEP164 ETV7 VAMP5 CWF19L2 EPHA1 DNAJB5 MESP1 CDC42 SAMD14 RSRC2 FOLR3 ZNF713 UQCRH LEPROT MSRA TXLNB SPDYE2B DCAF8 SAYSD1 ASNS NCF4 EFCAB10 RIC3 FANK1 CDK11A ARL9 NDUFB10 GALT ZNF480 B4GALNT3 CLMB NDUFA3 SNAI3 KMT5C TLE2 PIK3AP1 TMEM91 SELL INTS2 MUC20 RAB24 NINJ2 MTUS1 PPFIBP2 C17orf67 UVSSA MUTYH SNX7 FCER1G STK32C ANXA6 CDC42SE2 GRIN2D IKZF1 WDR11 IQSEC3 LITAF PHF7 PTPRA RAB31 ITGAD JDP2 IFITM2 RPRM MLF2 CTNNAL1 TRAF3IP2 UBE2D1 SIK1 CRYGN PPP5C NRN1 LRRC25 PAXX CLSTN3 PYROXD2 DSN1 MSX2 DNASE1L3 TARBP1 SQSTM1 GBP7 HIVEP3 CCZ1B SLFN13 MPPED2 KIAA1671 MIX23 TSHZ3 MSC ASB13 TRIT1 PCM1 OSCAR ZNF419 TRPT1 RAB34 CD5L GZMM SLC12A7 TATDN3 CYP1B1 ABHD8 VPS28 SULT1A1 CTLA4 GOLM1 FAAH CEBPG TRIM61 ZNF652 SLC7A7 ENTPD1 YEATS4 GAS1 CD151 RSBN1 IGFBP3 KISS1R SMYD2 ANXA2 NOMO1 RPA2 LGALS12 RBAK-RBAKDN PDXK TMOD1 TXNDC11 NAPRT WIPI1 RPL28 ZNF154 FCGR2B GPR157 CEBPZOS VIPR1 GDPD5 MUL1 TMEM200A GNG8 ALDH7A1 COL5A3 TIMM13 LLGL2 CHST13 COMP GABPB2 PCED1B CAND2 TRPC3 GM2A NOC2L SSH2 SLC25A29 SIRT5 C1orf50 GTF2H2C VSTM4 MLC1 FHL3 SBF1 PARG CATSPERG TUBB2A ZP3 GDPD3 FMN1 ST3GAL1 SRI ACP1 XTBD1 GLUL PSD4 SDCBP2 COMTD1 UNC5B OXA1L TRAPPC2L DDT MYO1G LIMS2 RBM24 PTPN7 GSE1 LGALS9 TYW2 RPS9 MMP23B LURAP1 SPTLC2 PAX8 NABP1 ATOSB SIGLEC14 CCDC69 SFXN4 NSMCE1 CYB5A SERPINF1 RNF144A TLE5 BNIP3 SLC6A6 FADS2 LHPP DDX43 BET1L ATP9B AOAH ESPN ICA1L SH3YL1 TRABD DAP RFTN1 BTBD9 NMRK1 BPGM VASH2 CYFIP2 MAD2L1 MCTP1 SPATC1L HDDC2 CASP7 H6PD ACOT4 ROGDI SNAPC1 MED16 SLC25A30 ROCK1 APOF SAMD4A N4BP2L1 L1TD1 TEX30 GCNT2 RINL ZNF30 NAA60 RPS8 COL9A3 ERCC1 UBASH3A SDCCAG8 APOL3 C1orf53 ZDHHC2 MTRR ARID1A NLRC5 IFI27L1 FBXL2 XCL1 TSPAN3 HBQ1 PRMT7 KIR3DL2 RAPGEFL1 ISG15 WIPI2 TNFSF9 NDUFS5 PADI4 ZNF414 CD8A ANXA4 MARCHF10 ZMYM5 ZNF135 ZNF776 TTC9 TSHZ2 CERK CENPP C14orf132 ZSCAN18 NUGGC MCF2L2 ANXA2R DUSP16 AHR HOXB2 MPZL1 MX2 RNGTT MDGA1 GSTM3 COTL1 L3MBTL3 TMEM217 ATP6V1H ADNP EIF2A COG5 B3GNT7 GLIS3 LCMT1 SERPINB9 KLF6 LSM7 SCCPDH GOLGA4 SLC7A5 FILIP1L ADI1 NDUFA10 PPP2R2D EIF3K RAB38 ACKR3 SCAMP4 KLC1 MAJIN RGS10 NRARP FCRL3 SERAC1 ZNF584 FUBP1 RRBP1 IBTK NAAA WDR59 CYBA MAP3K20 MGST2 KLRC2 CHGB TNNI2 MT1E AGAP1 ZNF80 JAZF1 HBS1L NAGK DNPH1 PTPN2 ENO1 TBC1D9B SAXO2 ZFYVE28 SULF2 ZNF83 ADAM10 CCZ1 KLRC1 ZNF324 GAPDH XBP1 APBA3 GRIK4 A4GALT SFXN2 ELOVL5 LHFPL6 VASH1 DSE USP19 RBMXL1 TCTN3 ZNF384 POMC PGAP6 PARK7 LGALS4 CES1 ZNF880 C20orf204 ATP6V0E2 XKR6 HOPX REV3L ABRACL DNAJA3 RBP7 TM7SF3 LNPK PTPN22 BIK SPRYD4 GGACT DAD1 NCBP2 FEZ2 HELB RAC1 IRF7 ZNF559 WDR1 PAOX GNGT2 PLCD4 ELF1 MILR1 FADS1 CAT ARRDC5 CCDC171 CEACAM21 TBCA FGD2 FGF22 UGP2 C6orf89 LMOD3 NDUFAF8 NIPSNAP3A WDR97 UCP2 PRB3 GEMIN7 SLC26A5 CORO2A PPOX THBS1 CPA5 KBTBD11 PLEKHA2 RPL22L1 PNRC2 ARHGAP44 CNN2 ISCA2 RFWD3 MPHOSPH6 PLA2G4C AHSG NDUFS8 SLC25A37 CEP15 CAPG SANBR AHNAK CCDC50 CDC73 SMIM1 SDSL PDCD5 SPTLC3 ADCY9 VPS36 PLCH2 CD7 B4GALT3 DIXDC1 ADAMTS1 PSAT1 ADAM12 OSGEP ELP4 SESN3 COL15A1 ASF1A THNSL2 CARS2 PCSK6 CST3 LSP1 KRT72 P2RY2 A1BG RASGRP4 PLTP LAIR2 NPC2 LAIR1 IL15RA PPP2R3A MYO1B TTC32 PARS2 STEAP3 KLHL20 CRACR2B PUS7 PSPH PPDPF ZNF506 TMC8 VIPR2 TMED9 SOCS2 NAT14 DMKN ANXA9 DNLZ POLR3K NQO2 CHD3 PDE4B MED19 TMED6 INPP1 MTRES1 TMSB10 CRYM HNRNPUL1 C10orf105 LAT POLR2J SCGB3A2 NDUFS4 SVIL EVL NCBP2AS2 MAD1L1 PRR29 NAP1L1 USP53 TSPAN4 ATXN7L1 PCK2 NOG PRSS3 COPA PPP1R15A SNX19 DNAJB1 SERPINB6 ZNF552 SLC35E2B CASQ1 BLK NSMF CD52 PLD5 SLC2A14 PEX14 RSPH3 HAGH CASP8 CEP41 RASA4 CD8B MADD PRDX6 ESR2 CTSG SLC35H1 CEP85L PPP4R1 TSTD1 GRTP1 EPSTI1 P2RX4 SLC60A1 METTL17 RIN3 SUSD3 OPN1SW PTPN4 CPQ OAT GSTP1 AP1S1 DISC1 SYCP2L ZDHHC12 PDGFB ST6GALNAC6 DIP2A ARPC2 ARL11 PATL2 KNDC1 MS4A6A CBR3 WHRN HYAL3 ABR POLD4 FXYD2 PNMA8A TMEM256 GOLGA8B RTP5 PHF19 CD247 PPP1R17 ANKRD55 SURF1 DEGS1 HIPK1 RNF19A RFLNB TSPAN31 VIT IFITM1 C15orf40 FAU ADAMTS10 KCNAB2 NDE1 CDKN1B CLEC12A CCNJL TRMT112 C12orf43 CTSB UBE2J1 ELMO1 DBNDD1 STK33 KCNN1 TPGS1 NSG1 AEBP1 CC2D1B ZNF525 NPTXR CD101 ADGRG7 CYTL1 MLST8 LILRB3 CIB1 NELFCD BMERB1 SERINC1 FZD6 PKD2 RREB1 CACNA2D2 SAMM50 ZNF155 LYZ RPS26 TACC1 RYBP SPG21 ZNF681 DMTN TOR4A MERTK CPTP ZNF717 TMEM176B ADGRE1 ID2 CFD ZNF524 ADISSP MEPCE SFXN1 GSDMB ST6GALNAC1 PDS5A SLC15A4 TATDN2 FGL2 PPT1 LILRB4 THAP5 RCSD1 PPA1 CRYBB2 SLC25A3 RPS5 HPGD FBXO2 PALM LRFN3 TXN EIF3J EML4 FAM153A KLHDC4 UBE2Q1 AGAP4 JKAMP NAA20 UFSP2 TMED1 UBE2D4 NCAPG2 TCP10L WDR86 ALDH3A2 SLC25A32 DDX42 F13A1 HMBOX1 APOD GARRE1 GAA PPP1R9A LILRB2 NEIL2 DRAXIN PLXDC1 LIPH MTHFS NTNG1 NDUFA6 TMPRSS3 MOB3A ACAP1 CMTM8 PCSK5 PLEKHH2 MRPS18A INSIG2 HYDIN XPA KHNYN APOBEC3G PLEKHA5 DIPK1B PRRT3 GORASP1 KRT10 ABCC3 SCRN2 R3HCC1 STMN3 USF1 ZFP36L1 FBLN5 CSTF2T COMMD1 RNF168 ADIRF OR1N2 SP140L ERFE TBX3 TMEM50A RNF166 SYK VENTX CHRFAM7A MME BNIP2 RPL13 TMEM54 COX6B1 TNFSF8 IGSF22 LYAR ZDHHC4 METTL26 NUCB1 RBPMS2 SIRT2 ABL1 FAM149A CD48 ZNF28 IL17RA FCRL5 KDM4B SCD5 TNIP1 ADPGK TOP6BL FHAD1 SEL1L3 TOB1 ARHGAP15 MTSS1 ANAPC16 RPL14 MED30 DRAM2 NIPAL2 MINK1 HHEX KIAA0825 RNF8 NR2F6 SH3TC1 KIF27 TNFRSF4 ST14 ZNF431 ISG20 AFDN STIM2 DLEC1 HTATIP2 AKR7A2 RNF138 PITRM1 CD79B GSTM1 RPS16 TNFRSF18 JOSD2 URGCP PDE3B DKK3 BORCS5 IGLL5 NECAP2 GSC RAB6B NMB COL6A1 SNRNP25 ATP10A ZNF580 CALM2 NFKBIA ALAS1 PTGDS GSTM2 TMEM218 PNPLA6 MPPE1 CEP20 GLI4 BMP8A PLAAT3 ARID5B KAZN SHROOM3 PHLDA3 SYNM PDE9A CHMP4C TMEM18 HEATR5B IPO13 KLF11 DCAF4 DPYSL4 NRROS MPV17 EFCAB5 AKAP12 SLC44A5 PTPN18 CD37 LPIN2 ERC1 JAKMIP2 PRKD3 COX6B2 TTC39C THAP4 MAPKAPK3 CDO1 TRAPPC2B LMNA DHRS3 CD1C GZMA HYI NUP107 OAS3 TMC6 NUDT4 DAZAP1 WDR41 FIBCD1 HDHD3 NR1D1 ANKH PPP6R2 KTN1 ST3GAL5 HIC2 FREM1 ZBED4 TPP1 SYDE2 NECTIN2 NEO1 PJA2 GDI2 FST ITGA1 CDK18 GTF2H2 RSL24D1 RPH3AL MTHFR ZNF320 SFRP5 PEX6 NPIPB2 CCL25 MVB12B FAM3B ENDOD1 SLC36A4 FAAP20 PRPF38B DGKD P2RY11 ATP1B1 MGLL ARSA NRCAM S100A13 TRIB3 FCRLB BSPRY DIP2C TBCC SAMSN1 MSH6 NAIP REPS1 IGSF11 CD40 ADGRE2 ZNF418 CDC14A RPLP0 INF2 ARVCF CCDC66 TMEM80 DGAT2 LTO1 CPNE7 ATAD3B ZNF578 CBR4 WASHC2A CBX6 BOK DMRT2 CRYBG1 STOX1 NLRP2 TIPRL RPL8 TSKS TNRC18 INPP4B FOXN2 FCGR2A ADAMTS12 SLC14A1 DSCAML1 MYO5C MYL5 BLM CPVL OCM NARS1 LIPA SPAG7 PSCA OCEL1 YBX3 PLAAT2 ST6GALNAC4 C20orf96 FLVCR1 PGGHG OSTF1 ARHGAP11A MYOM2 TMEM97 FNTB PRKAR1B GPR27 EFNA1 TC2N UBXN6 JUP CHMP4B MYO16 ADARB2 MBOAT1 KANK1 BMP1 ANKIB1 GEMIN4 NIPSNAP3B DMRTA1 QPCTL PIGR RAMP1 NRF1 CERS4 GALNT9 SRSF2 ALOX5AP CALM3 NEU4 SPINK2 MRPS34 NDUFAF4 TAF11 WASHC2C MAL OBSL1 SULT1A2 SP110 EXOC3 ROBO3 ZNF749 CSGALNACT1 SOD1 RDH5 EIF3G COMMD9 C12orf75 RBM20 PRDM8 TSNARE1 TFEB SLC26A7 OR2L13 MRPS6 NMRAL1 FBP1 GCHFR NDUFV3 TSPO PPAN MATCAP2 SYNC AHI1 COL6A2 D2HGDH ZNF516 MRNIP SCGB3A1 ADK RGS14 UPK3BL1 PKN3 PROK2 GLRX ECHS1 LIN52 FAM110A TRIM5 ZNF264 VPS9D1 CHPT1 TMEM63C NUCLEOLIN DTNBP1 ERICH1 SLC9D1 TIRAP ZFYVE19 PXDN SETX DOCK8 MYH11 MTO1 DECR1 EIF2D ARMC12 RPS2 TMEM273 SIGLEC11 GNA11 MGMT ICOSLG OSBPL8 RNF175 LRFN4 PSTPIP1 ADA SYCE1L POLR2K C6orf132 ABTB1 ADGRB2 NCOA7 FBXL15 GFI1B GSAP RPL37 NUCB2 IL32 FCER2 PRELID1 RPL32 TNFRSF25

Column: media-2.xlsx-TableS11-Unnamed_2
Genes (1714): ITGA1 LIPA SLC35H1 FOLR3 TSPAN33 ECHS1 ARID1A EI24 EIF3K GPRC5C ST3GAL5 GTF3C3 LIPC NUCB2 ANKRD55 PIGB BLM LILRB2 RPL10A DDX5 LRRC25 GIMAP2 SOX4 HHEX ANXA6 COPS9 NUDT4 AXIN2 RTN4 ZNF681 ZNF418 IKBKE APOBEC3G ACSM1 AATF FGFR1 BAIAP2 PIGR ATP10A ERICH1 ZNF641 TMC6 ANKRD36 RAB24 DMRT2 L3MBTL3 HNRNPUL1 DCAF8 TRAF3IP2 METTL9 RSU1 ADGRB2 CLHC1 COX4I1 LAIR1 EPS8L1 CENPP CHPT1 RGS10 DAGLB EVL PEX6 NFKBIA HAGH AFTPH NEIL2 SDCCAG8 CLEC2B CA6 TUB SECTM1 NRCAM RPS5 GRB7 STK33 MPHOSPH6 CAVIN3 SKI TSPAN4 SPAG7 FADS2 ALG6 EBPL POLR2J PNPLA6 SFXN4 GLIPR2 OSBPL8 TSHZ3 TMPRSS3 NMRK1 PRR22 LGALS9 PLA2G4C HNRNPU UBE2D4 PDS5A DHFR OPLAH TSPAN32 PRRT3 HAVCR2 TP53I13 SULF2 LHFPL6 ZNF518B MTUS1 IL32 TYW2 CPLX1 MIS12 NCBP1 ADAM15 GREM2 ADCY9 VPS9D1 PHYH ADI1 MRPS18A ZAP70 CD320 CTSL FAM3B KRTCAP3 MYBBP1A THAP5 RPL8 CCDC171 NEO1 NELFCD LPCAT1 DEGS1 DLEC1 RNF8 MYOM2 LONP2 DSE SOCS2 CTNNAL1 NECAP2 HBM MT2A CEP15 MYO1G ETV7 HIPK1 NAAA FCGR2B TBCC CLSTN3 RPS6KB2 UCKL1 TPRA1 ADAM8 ZNF154 LGALS4 SQSTM1 ELF1 FLVCR1 RAP1GAP2 SFXN1 FHAD1 PTPN4 UCP2 SPSB2 FTCDNL1 PARG NSG1 RBPMS2 SMIM1 ZXDC SERAC1 ADGRE1 ZNF717 FUBP1 COL9A3 IRS1 MED16 ACRBP ZNF600 FADS1 ZFYVE28 SVIL LRFN3 BAIAP3 ADGRE2 SIGMAR1 CES1 SAYSD1 HSD17B14 LAIR2 D2HGDH CATSPERG TMEM217 LGALS9B MTHFR GPR137B REPS1 TSHZ2 C12orf75 OAT ERFE MAJIN CDO1 STK32C UVRAG QPCTL VSTM1 CLEC11A APOF CCDC15 NUDT18 TNFSF12 MT1X UBE2D1 MAD1L1 GTF2IRD2 PPP6R2 UBE2Q2 MNAT1 IGSF22 NOMO3 NABP1 RPL27A SLC35F3 EPC1 RSPH3 CCNJL ZNF396 PPT1 FXYD1 NARS1 DUSP4 PROK2 WDR1 ERAP1 TMEM50A PSTPIP1 HOXB2 BMP1 BPGM TTC32 MYO15B HPS1 PTGR2 SFXN2 TRIM61 TXN MBP ADGRG7 SH3YL1 LINS1 SLC26A7 NAPRT OSBPL1A ARVCF PNRC2 NAGPA COMMD9 N4BP2L1 HYI SRSF12 LILRB4 OSTF1 DSG2 COMP METTL8 PLA2G2C GRAMD1A CHN2 FBXO2 ARL11 MINK1 TIPRL PKN3 ESR2 OGFR XKR6 LARS2 RPL22L1 PTPRM SERPINF1 MIX23 ANKIB1 CYP1B1 PYCR2 ANKH GTF2H2C GEMIN7 GSC TENM4 ISG15 TSPAN3 DNPH1 INF2 C6orf89 SELL NDUFA12 TLDC2 ICOSLG SLC2A13 NBPF3 C15orf40 DMKN CAMK4 NUGGC IL15 GNB1L PRMT7 MDGA1 RPH3AL ABL1 AK5 LSS CRIP2 DNASE1L3 FAU PNP COL5A2 PAX8 CARS2 TICAM2 SLC36A4 MT3 SLC7A5 TAGLN2 SNRNP25 SCGB3A1 FCGBP AHR UBASH3A CEP41 NDE1 YBX3 AGAP9 ATAD3B RPS26 FCER1A ZNF384 VASH2 C8G KISS1R AK1 SYNC ZFYVE19 BET1L ZDHHC4 CTSB CMTM7 NAGK HSBP1L1 TMEM91 B4GALT5 INO80C GRIK4 AEBP1 SP110 PPP2R3A MAN2A2 CBR4 FGF22 CD247 CORO2A SH3TC1 CRYBB2 ELOVL5 SULT2B1 NRN1 RPS7 ANXA4 XPA ST6GALNAC4 ZDHHC2 SSPN VDAC2 OCM MMP23B CEACAM21 SMYD2 PPP1R9A PHF7 TMEM273 PON1 TLE5 TNFRSF4 FLYWCH1 EIF2A KLRC2 PLCD4 PTPN14 PPIL3 TRPT1 POLD4 LIN52 SDSL ZNF135 NDUFS4 KCNAB2 PGPEP1 ATP6V1H LMOD3 KHNYN COMMD3-BMI1 CEBPG TPM2 C17orf75 CHST13 ISG20 MERTK CPVL TMEM179B UFSP2 CLEC12A CEBPZOS PRF1 QNG1 UMODL1 ABCA7 TNFSF8 SH3BP5 NDUFAF4 SIGLEC5 CSTF2T GALT RAMP1 ZNF776 RAPGEFL1 CATSPER4 BOK DGKD NEK1 EPSTI1 B4GALT4 POLR2J3 NOG DNAJA3 SOD2 USP53 ZNF80 LACC1 NAP1L1 PPP5C RETN SLFN13 CCDC69 NPDC1 MPV17 PDE7A RAB12 CTLA4 CFD C11orf21 RPL37 RRP7A RFWD3 JOSD2 GTF2H5 GBP7 DUSP16 GFI1B UBE2J1 PRSS3 HYDIN RABL2B KLC1 BMP8A PSCA HEATR5B ZNF28 OAS3 ASF1A XCL1 FCRL5 BSG GRTP1 ANXA2R ZNF616 LILRA4 BIN1 UGP2 TMED6 CHI3L2 RNF175 TSPAN31 PRDX6 STX8 PHF19 NDUFV3 MTSS1 ST14 NIPAL2 CCL25 WNT7A CARHSP1 LCN2 DRAXIN DPYSL4 TMEM97 SPG21 LPIN1 SLC44A5 SPTLC2 SNAI3 DCAF4 HSD17B12 MTRR CENPS-CORT CDKN1B LILRA6 HYAL3 PGCKA1 S100A13 RAB31 UPK3BL1 ADCY3 NAA60 CBR3 NMRAL1 HIC2 ENO1 MSRA NINJ2 SPRYD4 CD300C ABCC3 TPST2 SMIM20 ANGPT2 SHOC2 SIRT2 TFEB GLI4 KIR3DL1 SLC67A1 GNA11 P2RX4 NCF1 CCDC146 NCOA7 CASP8 MLF2 WIPI2 EIF5A RHOC GSTM2 ZNF525 GZMA C10orf105 RXRA VIPR1 DIXDC1 KLRC4 APH1B H6PD RNF144A PCSK7 PTPN7 ADPGK TRIM5 TSTD1 HBQ1 PPDPF CTTNBP2 TESC TAF11 UTS2 EPHA1 ADAM10 ASB13 GSDMD NUCLEOLIN TOP6BL UQCRH SYCE3 PLPBP LAT PHLDA3 ST6GALNAC1 RIN3 FXYD7 MAPKAPK3 GNGT2 PHGDH TMC4 MTRES1 IDI1 GOLM1 PLXDC1 TIMM13 RBM24 TNRC18 PRSS21 PLEKHA2 KCNN4 CEP20 NPIPB3 SLC2A14 PRDM8 SAMD4A DNAJB1 LCMT1 FREM1 TTC39C AKR1C3 CD3G NLRP2 CYFIP2 TBCA PTGIR ATP6V0E2 MT1F TXLNB ZNF83 PRB3 NR1D1 SAMD12 MRPS6 SLC12A7 A1BG SLC15A4 ADAM12 BLTP2 NCF4 CACNA2D2 CPTP SPATA20 PCSK6 NR2F6 ESPN ENDOD1 URGCP RPS12 PLEKHA5 ID2 ARHGAP44 TNNT1 IGLL1 CPQ SAMM50 CBX8 ZNF264 CST7 CD79B SCCPDH TMEM54 GDPD5 ADNP DAZAP1 CST3 LILRB3 RGS16 NOP56 RPL13 ZNF580 HDDC2 OPTN IFITM1 TPGS2 GOLGA8B SETX TMED1 RGS14 LTO1 CD8B ACP1 PAXX CDC42 PCSK5 SNX7 ERC1 PITRM1 CELSR1 PTPRA C17orf100 PPOX ATP1B1 FAAP20 HPGD TRIT1 INSIG2 RPS16 CARD11 BSPRY ZNF780A SAMD14 TTC9 NCBP2 ORAI2 GSDMB NDUFS5 C16orf95 SFRP5 MGST3 CD300E SCRN2 TNFSF9 PJA2 KANK1 NINJ1 CALM3 ACCS JAZF1 STOX1 ZNF823 ITM2C WIPI1 CD86 CCZ1 ZNF655 PARVB CRYL1 EIF3J LYAR CYB5A APOD MAD2L1 SLC25A3 ZDHHC21 AHSG R3HCC1 SYCE1L CFAP57 ID3 ARMC12 DBNL INTS2 LURAP1 TSKS PFKP CD47 EPPK1 FAM43A PRKD3 PPP1R13B WDR11 DPP7 RNF19A DBNDD1 VSIR IRF6 ZNF593 HIVEP3 MT1E NIPSNAP3A PTGR3 GGACT ROGDI GSAP PRSS22 SNRPD2 CRIP1 RIC3 BLK RINL CYP4V2 USP44 TMSB10 PRSS57 TTC22 RAB11FIP4 CDC42SE2 SSH2 PDE4DIP MUC20 NDUFS8 TCTN2 COMMD1 PRX DSCAML1 FHL3 PDXDC1 MRPS34 BNIP3 LIMS2 RCSD1 CLIC3 FGL2 MYO1F NRROS LHPP HTATIP2 RAB34 POLR2K CD101 UBE2Q1 CEBPB DNLZ HOXB3 CITED2 SRSF10 DMRTA1 VPS36 AUH SERINC1 IGLL5 COTL1 NLRP1 RPS2 KBTBD11 POMC TCL1B LYZ GPM6A PSME1 FBLN7 ADRB1 MILR1 CDC14A NAA38 IPO13 B3GAT2 USF1 FAM174C IFI27L1 CRISPLD2 DDX42 LRFN4 LYRM4 ZP3 CBR1 PCED1B FBXO25 POU2AF3 PSPH MVP YEATS4 PDCD5 ARRDC5 CRACR2B MOB3A GLCCI1 EML6 GOLGA8N MYH11 ACAP1 TRMT112 VASH1 SBF1 INPP1 GSTM1 AFDN CAPG KDSR PEX14 CCDC50 TATDN2 MRPL41 FCRL3 EML4 KRT10 PGGHG CRYGN EIF2AK4 EMID1 SH2B2 CDA CMTM8 SRD5A3 SLC6A6 ARHGAP11A SAMSN1 HMHB1 CD48 ZDHHC12 KCNN1 TBX3 WASHC2C CFL2 ENTPD1 KIR2DL3 NMT2 TRAPPC2L P2RY2 F13A1 CD8A ZNF595 KLF11 ACP5 ZNF480 USP19 CEP85L SNX19 ZBTB38 SNAPC1 PDE4B REV3L PDE9A TMEM256 DECR1 NPC2 CD151 SLC25A24 ABR NBPF1 ADARB2 SIRT5 MSC ZNF652 FOXRED2 JUP KIAA0040 FREM3 ROBO3 MYL5 THRA GDI2 EIF2D RPS9 PIK3AP1 HES2 APBA3 TTC21A FXYD2 TKT ACOT4 FAM149A PPIA KIF16B SYNM MAD2L2 TMEM80 TIAM2 TMEM176A TMOD1 ALOX5AP VSTM4 SULT1A2 KLF6 ASGR2 KNDC1 FUT7 ATP8A1 PATL2 CRTAM PGLS ZNF524 CRYM GDPD3 POMZP3 KIAA1671 CEACAM4 OCEL1 PSMB3 PRPF6 PLAAT2 KRT72 GAA NOMO1 BTF3 PPP1R15A PGAP6 CDK18 JKAMP CASQ1 RNF145 RMI2 GLIS3 MANBA TXNDC11 RAB38 TCN2 GLIPR1L2 ARHGEF5 CTSG TNFRSF1B CCDC66 LILRA3 NR1H2 ZNF419 DYNLL2 TUBB2A CD1C THOC3 PLD5 FBXO32 WDR86 TRAP1 WHRN GALNT9 ANAPC16 SLC7A7 MPV17L2 KLHDC7B SESN3 SYK SUSD3 PYHIN1 TIMM10 OXA1L ZNF552 ERLIN2 LSM4 COMTD1 ARSA FASTKD3 ARHGAP10 CDC25B LNPK IRF7 SPDYE2B ZFP36L1 PPFIBP2 C1orf53 FCGR2A MYO16 OSCAR HOPX ROCK1 PALM TCL1A CHD3 THAP4 C3 CBX3 IFT52 BBC3 BNIP2 LGALS12 ARID5B LMNA CNN2 APOBEC3A ZNF320 HIGD2A PTGDS SCGB3A2 NACC2 L1TD1 KLHDC4 ARPC2 ATXN7L1 FST COL5A3 NQO2 TIRAP TSNARE1 EFCAB10 S1PR2 RPRM RAC1 DRAM2 JDP2 ZNF578 BMP8B FAM153A CGAS OR1N2 PFN2 BTBD9 PKD2 NME4 SURF1 MGRN1 IFI27L2 GEMIN4 UTP3 NAT14 SCIMP XTBD1 GSE1 TMEM218 PDK2 SLC25A29 KDELR2 GIPC1 NUCB1 SHISA3 FNTB JAKMIP1 FILIP1L CALM2 ZNF713 SRI MRPL28 UPF3A RRBP1 GAS1 PDGFB VOPP1 PDXK MRPL52 INPP4B ZYX RYBP ADAMTS12 IGFBP3 FCER2 JHY NSMF SIRAL2 FBXL2 EEF1D COX6B1 SLC25A30 TNNI2 TMEM18 VIPR2 TNIP1 CD7 NSMCE1 GALNT2 THBS1 ARL9 CPNE7 SLC60A1 LIPH KIR3DL2 RSBN1 DDT ANXA9 RASGRP4 TMEM200A VAMP5 PLEKHH2 MSX2 RDH5 SIGLEC14 TMEM176B IFITM3 ITGB2 FDFT1 TNFRSF18 TNFRSF25 CD96 STX7 WDR97 OLIG1 MLKL ZNF880 CCL4L1 TNIK ARHGAP24 SLC28A2 RCC1L LSM7 THNSL2 LRIG1 TRIB3 ARL6IP5 SULT1A1 PIK3R6 SCO2 ZSCAN18 LATS2 KIAA0825 BST2 DHRS4L2 IL7R RPS23 MINDY2 MED30 CD9 RPL3 SPATC1L RPA2 GSTM3 MARCHF10 ITGAE ST3GAL1 SCAF8 SLC26A5 PLEKHJ1 MAL MAP3K6 PRKAB1 DIP2A SHISAL2A RNF168 HBA1 KRT1 TMEM156 PLCH2 NEU4 TM7SF3 NDUFAF8 GTF2H2 IL17RA LRRN1 CYBA IQGAP1 PPP4R1 MNDA CHMP4B UBXN6 GSDMA NBPF12 ACKR3 LRRFIP1 GCNT2 PUS7 DNAJB5 ITPA TC2N PPIL1 SRP14 SLC7A8 SARDH ICA1L FUZ ARHGEF10 B4GALT3 ALDH7A1 GSTP1 MGLL SRSF2 PPP2R2D RASGRP3 SYDE2 NPTXR GLCE GNG8 FAM110A EXOC3 CD37 ATP9B USP36 SDCBP2 ATP9A CTSS SIK1 CCL3L1 BRWD1 SP140L SLC25A37 S100B CAPN11 HDHD3 GCHFR ZNF816 CDK10 IP6K2 TTC23 KAZN USP10 ISCA2 PRKAR1B SLC24A4 MAP3K20 POLR3K SCD5 NPIPA5 MCTP1 IQSEC3 PTPN22 LLGL2 OBSL1 GZMM CWF19L2 SERPINB6 MRC2 C1QA BMERB1 ADAMTS1 ORMDL3 TBC1D9B RSRC2 ECRG4 TMEM160 NRF1 USP40 RNF144B C10orf95 MCF2L CLDN7 METTL2B CC2D1B GYPC GOLGA4 CD226 SLC14A1 METTL17 MME PCBP2 PLCB2 PNMA8A SAXO2 TCP10L NXPE3 GRIN2D PTPN2 MLC1 NOSIP ZNF559 ALDH3A2 MEPCE HSP90B1 RAB11FIP1 ERCC1 KLHL20 ZMAT3 CCL4L2 NPRL3 POLG2 BCAM GRHPR RASA4 MLST8 AHI1 TCTN3 TNRC6A KCNQ2 GABPB2 ACTR3B FEZ2 CARD9 AGAP4 STMN3 CHRFAM7A ANKRD13D RPL28 RPL18A GPR157 FANK1 PNPLA7 IVNS1ABP MXRA7 RFLNB CACNA1A TYMP PARP10 ZNF30 ALAS1 PADI4 SIRPB1 CAGE1 ELP4 C6orf132 CLMB MUTYH MSH6 JAKMIP2 IGSF11 ME3 PLPP2 SANBR GAPDH ABTB1 NDUFAF1 ITGAD ANXA2 UBE4B FIBCD1 DSTN ZMIZ1 TPRG1 GSTT1 CYP2E1 KTN1 CCL3L3 PRKCB RBM20 KLRC1 ZMYM5 MVB12B ERO1A AGAP1 CD300A BRSK1 SOD1 RREB1 CMTM3 PLEKHN1 MPPED2 SLX9 CEP164 OR2L13 FBP1 ZNF502 APRT MPZL1 SDK2 RAB6B RBMXL1 MYO1B PDE6G MARCHF2 MCF2L2 AKIRIN1 NT5DC2 CSGALNACT1 MYL6B HBS1L METTL26 TMC8 MYO5C SHROOM3 CCZ1B NAA20 ALOX12 TMEM14C RPL32 MPPE1 PYROXD2 GLRX MUL1 VENTX IL15RA TMEM63C STIM2 SLC35E2B S1PR1 DTNBP1 KMT5C PPP1R17 NDUFA6 SPTLC3 PRDX2 TRPC3 PSD4 RNGTT RPL14 DDX43 CD59 PPA1 AHNAK LPIN2 DGAT2 MRPL4 MED19 IKZF1 BLOC1S4 ATP1B2 TOR3A CIB1 THOC7 TPGS1 EFCAB5 IFITM2 AREG TOMM34 SFTPB FMN1 REEP4 TAFA1 OSGEP C20orf96 MFHAS1 RPIA EFHB COLEC11 CARD19 ZNF584 VIT OXLD1 MGST2 TRABD CYTL1 CD5L RBAK-RBAKDN AP5S1 NBL1 SEL1L3 ATOSB UVSSA DISC1 NOC2L GPATCH11 HIPK2 GLUL RASSF6 TXNL1 DOCK8 RSPH1 DIPK1B ST6GALNAC6 PLEKHD1 TAF8 DMTN CALHM6 TSPO GM2A SFI1 LITAF TPD52 RPS8 NUP107 FAM120B PAOX CBX6 ZNF324 TARBP1 CROCC SLC9D1 MTHFS AKR7A2 MTO1 ABHD8 TACC1 C1orf105 TLE4 CHMP4A VPS28 TYROBP GORASP1 ICAM4 NRARP NIPSNAP3B NDUFA3 C14orf132 ZNF414 C17orf67 TPP1 COG5 SCAMP4 C1orf50 MGMT LTA4H ZNF516 TMED3 KDM4B SAMD3 ATF5 FZD6 FAAH CIAO3 ADIRF A4GALT YBEY IL2RA NMB PRMT2 IRF3 PLTP PDE3B LDHC NCAPG2 IL6ST NAIP SERPINB9 REX1BD NOL7 GARRE1 COPA CHCHD10 OPN1SW ADA ZBED4 GNAI1 MORC3 COL6A2 RER1 LRCH1 MX2 AP1S1 ENPP2 PDLIM1 NEBL PLAAT3 SYNE1 EFNA1 PRR29 MACF1 AASS DAP CAND2 CDK11A RDH13 ABRACL PRCC FXYD5 DAD1 VWDE MATCAP2 CPA5 DDI2 RHBDF2 GSTM4 PARK7 ADK ATP6V0A1 EIF3G HELB SLC46A1 LAMTOR4 C12orf43 ANXA1 RSPO4 PARS2 CD52 TMED9 SLC25A32 CHGB B4GALT1 CACNG8 COX6B2 LTC4S NECTIN2 TIGAR TCIRG1 CASP7 KIF27 GMFG MADD TNFSF13B TOB1 LSP1 LRRC27 FCRLB COL6A1 FGD2 EPS8L2 LRRC8A MYOM1 CTSK LEPROT TATDN3 PXDN RNF138 PSAT1 TLE2 ADISSP WDR41 PPAN CDC42EP1 HMBOX1 GPX4 APOLD1 INSR ZNF749 PABPC4 ARHGAP15 GPR27 AFAP1 DHRS4 AKAP12 NCBP2AS2 PRELID1 RFX1 UNC5B MACROH2A1 NDUFA10 RNF166 MS4A6A APOL3 AOAH MSLN FCER1G SPINK2 ASNS CSTB WDR59 MESP1 PCM1 RNASEH2C BMAL1 PRDX5 FBXL15 CERS4 CTSZ TEX30 ADO PLGRKT AMY2B CAT ZNF431 RGCC RPLP0 C20orf204 TIGIT MBOAT1 PCK2 CERK P2RY11 ADAMTS10 PIGW DIP2C CHMP4C TOR4A CDC73 NDUFB10 DKK3 NTNG1 NIPA2 GNPTG LEO1 GOLGA7B STEAP3 CYP4B1 SIGLEC11 COL15A1 XBP1 DSN1 FBLN5 B3GNT7 ASCL2 ZNF846 TBC1D31 GOLT1B SELENOM CD40 SYCP2L IBTK RFTN1 HBA2 FN3KRP DENND1A BIK PTPN18 RBP7 ZNF587 B4GALNT3 CTSH ZNF506 BTNL9 FOXN2 RSL24D1 DHRS3 PRPF38B MAP7 ELMO1 NLRC5 MRNIP ZNF155 BORCS5
